Gene lists read by software from the paper's tables and supplementary files (Rummagene). Names were converted to human gene symbols, whatever the organism studied; row order is not kept.

Genes (19): ATXN7L1 CDC6 CENPA DEPDC1 DLGAP5 EZH2 FILIP1L FNDC3B HMMR KIF15 KIF18A LPAR6 MCC NOL4 PBK RAPGEF4 RHBDD1 SAXO6 SIRAL2
Column: oncotarget-06-26192.nxml--GENE_ID
Caption: interactions. In this analysis, we included proteins used in targeted proteomics (Figure 6, Table **2**)  Highlighted protein-protein interactions extracted from the COGNESCENTE databasedirectnoSIRT1, C7ORF25, PML, AKT1NRF1RPS6K5, ESR1, HDAC1, HDAC2, HDAC3, PML, RELA, KDM1A, MYOD1, SRC, MAP3K7, DNMT1, ASXL1SRRTSUMO2ELAVL1HIST1H1ACDK1FBXO25, UBCTUBB2ASKIV2L2SMARCA4APPCSNK1EACTBHNRNPU, H2AFX, HIST4H4, HIST1H1C, HSPA8KIAA1377, VIMCCNB1, RPS27A, E2F4 (DNA-protein binding), MYCCALM1TRIM37RBBP4, CDK1yes

Genes (14): ACTB APP CALM1 CDK1 CSNK1E ELAVL1 H1-1 MTREX NRF1 SMARCA4 SRRT SUMO2 TRIM37 TUBB2A
Column: oncotarget-06-26192.nxml--Unnamed_2

Paper: PMC4694895
